Paper: PMC10321094 (part 10 of 15)
Gene lists read by software from the paper's tables and supplementary files (Rummagene). Names were converted to human gene symbols, whatever the organism studied; row order is not kept.

Column: final_pnc_supptables_bhad142.xlsx-Table_S14-Unnamed_123
Caption: HumanHap550 Genotyping BeadChip v1.1, Illumina HumanHap550 Genotyping BeadChip v3, and the Affymetrix AxiomExpress platform (**Supplementary Table 1**)  Click here for additional data file
Genes (146): AMT, HES6, AARS2, MYO10, KIT, SERHL2, COX15, PTPN4, CC2D2A, FTO, FA2H, RNASEH2A, COL1A1, ABCD1, MFN2, FLRT1, FOXRED1, TNFSF15, SATB2, FBLN5, TOMM40, PHLDA1, AIP, FGFR1, NDUFAF5, MRPL33, MFN1, MGP, NTNG1, RPL8, SLC25A19, TAF1, TLR4, RFC2, NOTCH3, HMGCR, SLC9A6, TRAPPC4, MID1, BUB1B, PURA, DCHS1, FAS, SCO1, ARV1, KMT2A, ALG13, KIF5A, SH3TC2, FKRP, SLX4, TMEM138, GFM1, ADCY3, LAMB2, CEP63, CASK, POMT2, KRAS, TRMT10C, FANCI, PEX5, FOXP1, JAG1, SLC39A14, POLG2, MLH1, RAB3GAP2, NONO, COX8A, CCNB2, GORAB, SCN9A, PLA2G6, CYP7B1, SCP2, CDV3, ATCAY, ATP6V1F, PPM1D, PUS7, ATP1A3, POMC, ARHGEF9, FKTN, AMPD2, AHCY, TRAF7, NRSN1, CSPP1, QDPR, HPRT1, ASAH1, NUP50, PRKCG, KIAA1191, IFT80, NSD2, POMK, CAPN3, SYNJ1, CNTNAP1, UFC1, GMPPA, LPAR2, GRN, LY6H, ARX, NECAP1, IQCB1, PPP1R12A, FGFR3, ALG3, SDHB, GOLIM4, MLX, SMARCA2, MSH2, SDHA, COL2A1, FLII, GM2A, HSPA9, SAMHD1, ENTPD1, FGF12, DHCR7, PYCR2, ANTXR1, SLC25A4, ZFYVE26, GABARAPL2, SRD5A3, DONSON, ADAMTSL4, CACNA1B, DLX6, ANKRD39, CHD7, TANGO2, GMPPB, VCP, CHST3, EXOSC9, HNRNPA1, CERT1

Column: final_pnc_supptables_bhad142.xlsx-Table_S14-Unnamed_124
Caption: HumanHap550 Genotyping BeadChip v1.1, Illumina HumanHap550 Genotyping BeadChip v3, and the Affymetrix AxiomExpress platform (**Supplementary Table 1**)  Click here for additional data file
Genes (149): HADHB, ALG3, SACS, ARX, GMPPA, MID1, RBPJ, MYL12B, SGCG, FA2H, TAF13, PIGL, NIPBL, RRM2B, AP1S2, CDC25C, FGFR3, SLC35A1, FLI1, SCG5, APC, FOXRED1, ABT1, PGAP1, SLC25A4, SBF1, CPOX, CHD3, XPA, PEX2, COX10, AARS2, PHACTR1, HMGN3, NOTCH3, HDAC6, CTC1, CAV1, PUF60, PIK3CA, PMS2, ARL13B, SPCS1, CHD7, PIK3R5, GBA2, COL3A1, ELN, GTF2H5, KIF5C, SLC39A4, USH2A, CCDC22, SDHC, TTL, KCNQ2, CSPP1, GMIP, FLVCR1, FLNC, HACE1, VPS37A, NPHP1, CLP1, GM2A, DNMT3B, ANKRD44, DNA2, DCAF17, SH2B3, SLC39A11, ALDH18A1, PMM2, FH, FGFR2, NELFA, SLC52A2, PLA2G6, NAXE, PTPRF, RTTN, GNE, PTCH2, FTL, SCN1A, ODF2L, HTT, MOCS1, ATXN3, SNCA, RNF216, SCN8A, RAC1, KMT2A, TP53RK, H3C13, AKT1, AP4B1, RCC2, KLC2, CC2D2A, SP110, ADD3, EPCAM, GMPPB, ATXN10, SLC25A15, WFS1, KCNAB2, DNMT3A, MTHFR, NOP56, TRAK1, XK, AHCY, PLEKHA1, ELP2, CIB2, MTFMT, FRS2, MCOLN1, CDH1, DNM2, TWNK, DNM1L, PRKCA, NDUFAF6, MAD2L2, PTPRS, ALG9, TXN2, PAX6, GTF2IRD1, HERC1, VARS1, KCNT1, NSF, POMGNT1, OLFM3, MYL6, DHCR7, KCNJ13, ANP32A, WASHC4, BIN1, HS3ST1, PCDH19, CACNA1E, OFD1

Column: final_pnc_supptables_bhad142.xlsx-Table_S14-Unnamed_125
Caption: HumanHap550 Genotyping BeadChip v1.1, Illumina HumanHap550 Genotyping BeadChip v3, and the Affymetrix AxiomExpress platform (**Supplementary Table 1**)  Click here for additional data file
Genes (149): ASPM, WFS1, SDCBP, TTI2, SERINC5, SF3A1, RAP1A, EAPP, JRK, NR2F2, HSD17B4, GPC4, TRAPPC11, RERE, NACC1, ALDH16A1, AMPD2, CILK1, XPC, GNAO1, APC, BSCL2, OPA3, IFT80, AKT1, EEF1A2, SCN9A, PRDX1, ATXN2, CDCA3, NTRK2, MRE11, RASGEF1B, POMT1, ALG12, PLEKHG4, SDHB, PAH, BMPER, APP, ATP1A3, PRDM16, FGF14, WDR48, CHGB, ANTXR1, GTF2H5, PABPN1, TBK1, CYP7B1, FLII, CEP57, BICD2, CWF19L1, TNXB, CDK10, POMGNT1, FMR1, TP53RK, ARX, ATXN10, H2AC20, CNGB1, FGF12, FOXG1, ALDH18A1, CHST3, MAGEL2, POR, OFD1, CLIP2, PLA2G6, FOXC1, KLHL15, SPOP, KIT, RGR, HACE1, CDK13, IL23R, ANKRD46, RBM23, SCAI, UQCR10, MOCS1, SLC19A3, MIPEP, MAF, POLG, SDHD, PRRX1, SGSH, SCN3A, COL1A1, KARS1, SMARCC2, PTPN5, MSH2, AFG3L2, RAD51, SETBP1, SLC9A6, CAMK2A, CTSD, FUS, HUNK, NBPF12, HERC1, RNASEH2C, ZNF335, ATP13A2, CC2D2A, COL12A1, SLC26A2, SYT1, PRKRA, RRM2B, ID4, ANKRD11, GMPPB, ATXN7, ZNF101, FLVCR1, AGTPBP1, B4GAT1, MTO1, CUL4B, GJC2, BLTP1, MSMO1, EBP, SBF1, NRAS, ABCD1, SCG3, DCLK2, OGT, CARS2, GAN, PEX3, NDUFAF6, POLG2, IDH1, FGF8, TSPAN6, TBC1D23, VPS37A, SLC2A1, WDR35

Column: final_pnc_supptables_bhad142.xlsx-Table_S14-Unnamed_126
Caption: HumanHap550 Genotyping BeadChip v1.1, Illumina HumanHap550 Genotyping BeadChip v3, and the Affymetrix AxiomExpress platform (**Supplementary Table 1**)  Click here for additional data file
Genes (145): ACIN1, NOP10, SYCP3, MLH1, ANXA11, SCN3A, RAP1B, OPA3, RC3H1, CHL1, MCPH1, ZEB2, PDZRN4, PEX19, SNAP25, CHMP2B, FHL1, NPC2, IKBKG, KCNAB2, CCR1, SEC23B, SMOC1, GLUD1, RAD51C, TXNRD2, SMARCE1, ANLN, PEX5, SLC1A2, GNAS, GLS, FLI1, CYP7B1, CLCF1, FADS1, FAR1, MSMO1, COL1A1, GNB1, DLAT, TP53RK, AR, MPL, TRAPPC9, GRID2, FBXO11, ASNSD1, GPT2, PLP1, SC5D, LARGE1, MTR, POLG, SEMA3A, DNMT3A, BIN1, APOE, KCNQ3, CHD7, HSPG2, TBL2, ATP13A1, FDX2, ANG, TCTN1, TBCK, IYD, FGFR1, SLC19A2, IDH2, COL13A1, AKT2, AKT1, MN1, CEP126, CDK1, RARS1, CEP152, NUP133, ATP6V0A2, RPL8, VCP, NTRK2, NSD2, ANO4, WDR83OS, CSPP1, OLFM1, SLC35A1, MOCS2, KMT2A, SRPK2, EIF1AD, DHCR7, B4GAT1, FIG4, ARHGEF7, VAMP1, SUMF1, RNASEH2A, PLA2G6, IGF1R, LIAS, ASL, NAXE, RASL10A, GNAO1, FH, DEAF1, GMPPA, COG2, ARL13B, FGF12, COX8A, PIBF1, HSD17B4, SNX10, ALAD, SLC1A3, ARV1, DCX, CAMLG, MIPEP, CNKSR2, SETBP1, FAN1, TRAF7, XIAP, ARX, PLS3, GTF2IRD1, CCDC22, AHR, MOG, SALL4, SH3BP2, EDC3, ARG1, H2BC21, PODXL, ING3, WDR35, PUF60, FKRP

Column: final_pnc_supptables_bhad142.xlsx-Table_S14-Unnamed_127
Caption: HumanHap550 Genotyping BeadChip v1.1, Illumina HumanHap550 Genotyping BeadChip v3, and the Affymetrix AxiomExpress platform (**Supplementary Table 1**)  Click here for additional data file
Genes (152): ASNS, QKI, SCN3A, GNB1, DLX1, FMR1, DEAF1, MRE11, DNMT1, CSPP1, DNAJC13, CREBBP, AIPL1, SNCAIP, SLC9A6, CCR1, SCN8A, VPS35, ANK3, MLH1, AP1AR, RRM2B, TMCO1, HIKESHI, ALS2, FGF8, MFN2, CNKSR2, TBX15, OSGEP, RNF213, PMP22, GPSM2, MIDEAS, ERBIN, SMPD1, PYCR2, IRF2BPL, HSD17B10, DYNC2I2, DYNC1H1, IYD, CHPT1, NPAP1, UBTF, RBP1, KCNAB2, ABCC6, CACNB4, CHD7, VPS13A, OSTM1, OGT, SEMA3C, TEX15, DPP6, CYP2U1, COL1A2, AMPD2, BUB1, SPG11, BLTP1, FTO, COX15, PEX16, TBX6, MOG, PEX19, XPA, ANK1, TXN2, SEMA4A, SC5D, SYNE2, SDHD, DONSON, FBXO7, SPTBN4, PMM2, FH, JADE1, HSD17B4, RNASEH2C, DOCK8, KCNN3, SCO1, SNAP25, SSX2IP, FGF14, ANXA11, CCNH, KLC2, YME1L1, SLC7A14, HSPB8, AMT, MACROD2, ANP32B, MTHFS, NOTCH3, COXFA4L2, FRMD4B, SOX11, KCNQ2, TP53RK, CTTNBP2, ARL13B, VLDLR, IDUA, INPP5E, WDR73, ZEB1, ALK, KCNT1, COG6, POU3F4, ALAD, EP300, TNXB, HERC2, RBIS, NRAS, PPP1R10, DAP3, OPCML, ZNF516, CDKN3, POLG2, AKT1, NMNAT1, PCDH19, LIPT2, FLCN, KIF5A, ACTL6A, DUSP6, COMT, FGF12, NTNG1, NELFA, RNF144A, SLC6A8, ZNF37A, FGD4, APC, SLC6A1, FOXG1, UBE3B, DNM1, OCRL, LITAF, ALX3

Column: final_pnc_supptables_bhad142.xlsx-Table_S14-Unnamed_128
Caption: HumanHap550 Genotyping BeadChip v1.1, Illumina HumanHap550 Genotyping BeadChip v3, and the Affymetrix AxiomExpress platform (**Supplementary Table 1**)  Click here for additional data file
Genes (145): JAM2, DNM1L, NCAPD3, SAMHD1, XPC, DYNC2I2, COG5, GMPPB, POLG, ANP32E, ALG8, TADA1, SETD2, TOR1A, XIAP, SYT2, ST3GAL5, RFC2, ATN1, SYT1, DUSP6, HRAS, AHCY, RMND1, COL3A1, SCP2, TMEM127, TGFBR2, HSPD1, FGF12, JMJD1C, KMT2A, MPL, FLII, PIGL, AKT1, TPP1, SPG11, TSEN34, SEZ6, AMT, FASTKD2, SLC52A2, RAD21, PODXL, KDM1A, CACNA1G, FARSB, EIF4G1, ABCD1, KATNIP, LDLR, CLCN4, TMCO1, MOCS1, CPT1A, PINK1, EIF4EBP1, ASPA, MSH2, NUP88, L1CAM, TFDP2, OFD1, WFS1, CLIP2, TUFM, RAB7A, SLC25A22, CC2D2A, STX1A, CENPE, CIB2, TOP2A, DPYD, EIF2B4, DNMT1, NDUFAF5, PEX16, AKT2, GNG2, AGRN, FOXG1, SAP18, FKRP, EIF4EBP2, RNASEH1, FBLN5, INPP5E, FH, UBTF, COL4A1, SDHA, DNM1, FGF14, BUB1B, AIP, CDK19, SCN8A, NOP56, CNKSR2, SLX4, PIBF1, UFC1, ATXN2, RAB8A, AHNAK, APC, NLRP3, GNB1, MTRR, D2HGDH, CACNA1H, MLH1, SLC25A4, DCPS, GNE, DEAF1, RBM28, TREM2, CYP20A1, PAQR3, COX10, IKBKG, AP1M1, PLA2G6, COG4, MOCS2, ALDH3A2, YWHAG, ATXN10, GLS, NCOA6, GNS, AP3B2, POMGNT1, CYP7B1, KCNQ3, EXOSC8, TBL2, COG6, FGFR1, ARCN1, BRAT1, SOX6

Column: final_pnc_supptables_bhad142.xlsx-Table_S14-Unnamed_129
Caption: HumanHap550 Genotyping BeadChip v1.1, Illumina HumanHap550 Genotyping BeadChip v3, and the Affymetrix AxiomExpress platform (**Supplementary Table 1**)  Click here for additional data file
Genes (146): ARL13B, NCAPD2, COL3A1, EXOSC9, PCLO, TOR1A, JMJD1C, ARMC9, PRNP, WDR62, CAMTA1, AHCY, DYNC2H1, SMARCA2, OSTM1, BLTP1, HGSNAT, ASPA, ALDH4A1, GAD2, OFD1, MTMR2, FOXRED1, BEND4, OPA3, GNE, PIBF1, MAT2B, DNM1, CPOX, STK4, SAMHD1, ANXA5, CPT1C, JPH3, MED17, PMS1, AIP, CENPF, ATP2B3, POMT2, FA2H, NOTCH3, DYNC1H1, SYT2, MEGF10, SDHB, MME, POMGNT1, PYCR2, CALR, PPARG, CASP10, SMIM15, FGFR1, BRAT1, CEP290, DOCK6, ERMARD, JUP, SDHA, SCRT2, FGF12, HSD17B4, TOMM40, CILK1, CISD2, DDX18, JAM3, SVOP, DSE, MSH6, DCTN3, ALS2, SERINC5, TBX2, PON2, RNASET2, ST8SIA4, FLNA, PRDM16, SHPK, CC2D2A, ARHGAP31, ADD3, SYN1, B3GLCT, ZSWIM6, ENTPD1, EP300, NIPA1, NLGN4X, IDUA, DKC1, STX12, GPC4, TBP, LRATD1, FLVCR1, ARL3, DNAJC12, COX15, AP2A1, TWNK, TNFRSF1A, TMEM106B, ANK1, SLC1A2, SATB2, IRF2BPL, PLEKHG4, TMSB4X, AKT3, VARS1, ARID1B, CUL4B, ATP6V0A2, IKBKG, MARF1, SHOC2, NT5C2, ST3GAL3, TAPT1, SEMA4A, CRB1, APP, KAT6A, SMARCB1, WWC1, SEC23B, ATXN10, CHD7, KMT2A, ZFR, FKRP, CLIP1, DGCR8, FGF8, ARF1, SH3BGRL3, AKT1, ANXA2, ATXN2, RRM2B, PDE11A, ANLN

Column: final_pnc_supptables_bhad142.xlsx-Table_S14-Unnamed_130
Caption: HumanHap550 Genotyping BeadChip v1.1, Illumina HumanHap550 Genotyping BeadChip v3, and the Affymetrix AxiomExpress platform (**Supplementary Table 1**)  Click here for additional data file
Genes (139): DNAJC3, ALDH18A1, COL1A1, SLC39A4, CP, ADGRB2, CUL4B, NPHP1, EHMT1, MSH2, SLX4, NDUFAF4, AKT2, APOLD1, FMR1, DYNC2H1, TLK2, EPG5, DLL4, LITAF, CREBBP, BTG3, CENPK, PRKDC, TCTN2, MOCS2, ALS2, SKI, SDHB, FIS1, COL4A1, ZFYVE26, SURF1, KCNMA1, FGF12, CHD7, GM2A, POMT1, NR4A2, YBX1, ACAD9, ELAPOR1, ANXA5, B3GALNT2, FGFR3, TRAPPC11, KIF5A, OSTM1, MAPK10, MSI1, LMBRD1, ASS1, GNB1, RFC2, XRCC2, WDR35, SLA, ACTB, CRIPTO, TAF1, CIB2, NTN1, TOMM34, FKTN, MLXIPL, VPS37A, RRM2B, RAI1, GTF2IRD1, BAZ1B, RNF216, MAST1, FLRT3, VHL, OPA3, HPGD, GMPPB, PLA2G6, RNF135, SLC6A1, PSAT1, DDX27, RAC1, CUX2, SCO1, CRX, SLC2A1, APBA1, HERC2, APBB2, ALDH5A1, RNASEH2A, SEMA6D, KIF22, NSD2, PCMT1, SDHC, TBP, MMP1, DNM1L, SDHA, H3-5, SLC25A4, PYCR2, ARX, TMCO1, MED17, FUBP1, MITF, CNTNAP2, BTBD9, TRIM36, DLD, ARHGAP31, VCP, FGF14, RNASET2, RLIM, GPC4, TANC2, ESRRG, KIAA1549, SYF2, NACA, KMT2A, STX16, AMT, KLF3, GTF2E2, POLG, TSEN54, ATXN10, ATIC, ZNF566, DCPS, PON2, NCAM1, CLSTN2, TXN2

Column: final_pnc_supptables_bhad142.xlsx-Table_S14-Unnamed_131
Caption: HumanHap550 Genotyping BeadChip v1.1, Illumina HumanHap550 Genotyping BeadChip v3, and the Affymetrix AxiomExpress platform (**Supplementary Table 1**)  Click here for additional data file
Genes (144): TBPL1, SH2B1, VHL, SMARCAL1, UCHL1, C1orf52, RUBCN, WDR35, RNF213, ARGLU1, OFD1, DEAF1, FMR1, BOLA3, APC, NIPA1, BAZ2B, PDE5A, FASTKD2, INPP5E, ABCD1, SLC25A4, NUMA1, IFT80, CENPN, XPR1, SIN3A, HBB, SETD7, PRKAR1A, PAH, TWNK, TP53, FGFR1, OPA3, DNM2, SLC35A3, MAPK10, CEP41, SEMA3E, SLC24A2, VCP, ATXN3, CARS2, CD63, POMK, FTL, TSEN15, PMS2, FLVCR1, COL1A1, MMP2, IDUA, EPM2A, LIG4, ATCAY, RET, SELENOI, POMT2, DKC1, PRIM1, MFN2, TRMT5, DNM1, SLC19A3, RLBP1, PIK3R5, ZNF587, NPC2, MORC2, SLC52A2, CLIP2, ATXN10, POLG, PTCH2, ALS2, PEX3, C21orf58, NIPBL, PEX2, NELFA, PURA, DST, VLDLR, FKRP, PSMD1, FOXJ3, DNAJC15, TIMM50, ARHGAP11A, ATXN7, C1QL1, PYCR2, FGF12, GRIN2D, CACNA1A, MSH3, KCNS1, FXN, SLC9A6, LAMB1, FAS, GAN, PLA2G6, EIF2B3, PMM2, TMEM231, FKTN, KLHL7, FAT4, HNRNPA3, BAZ1B, NOTCH3, HSPB1, FGF8, YWHAG, AP1S2, APPL2, COL3A1, CNKSR2, TANK, MPV17, ARSA, AOPEP, SLC35A1, NPC1, CCR1, IDH3G, CASK, COL4A1, RNASEH2A, TET2, BLTP1, RERE, SLC7A7, HELLS, GNAO1, LNPK, MAPRE2, GTF2IRD1, CMIP, AKT1, DOCK6, SPTLC2

Column: final_pnc_supptables_bhad142.xlsx-Table_S14-Unnamed_132
Caption: HumanHap550 Genotyping BeadChip v1.1, Illumina HumanHap550 Genotyping BeadChip v3, and the Affymetrix AxiomExpress platform (**Supplementary Table 1**)  Click here for additional data file
Genes (149): NPC2, KRR1, B3GALNT2, ATXN7, KIF14, FMR1, MCF2L, KMT2A, VARS1, GRN, SLC25A12, TOMM40, CENPU, CNKSR2, BLTP1, CEMIP2, OSGEP, ATP1A2, COX6A1, FLRT1, KCNAB2, COASY, PMM2, BEAN1, GMPPB, CCDC141, FLVCR1, FH, ANKRD10, SZT2, SORL1, HRAS, PEG10, CACNA1C, LAMB2, VPS13A, CEP126, SGCE, KCTD7, ARV1, TRMT5, CTC1, GRIA4, AP3B1, TAF2, ATP13A2, CYP7B1, PUF60, SGCD, CEP350, PYCR1, BIN1, FGFR1, PLA2G6, FA2H, ALDH6A1, MME, RAD21, TAF1, NOTCH3, LIN28B, SCN9A, CTSD, FADS2, EMG1, SLC29A4, RELA, POMGNT1, TWNK, SLC2A1, KIF22, KCNG1, WNT7A, POMK, RHOBTB2, TARBP1, FRAS1, FJX1, MPZ, CAMTA1, POMT2, CARS2, CACNA1G, ARHGAP11B, ZSWIM6, ECHS1, CUX2, NSD2, GRIN1, CWF19L1, ALS2, HFM1, KIF11, TCTN2, WRN, FANCM, RUNX1T1, MORC2, STRADA, SDHD, ARHGAP20, MTFMT, ANKRD11, SEZ6L, SLC30A9, ERMARD, DYRK1A, TRAPPC2L, SLC9A6, PHIP, GPC5, REV3L, COX8A, MGME1, SDHB, SYN1, EIF2B2, OSTM1, FOXP1, VXN, KCTD15, NACC1, PIKFYVE, KCNT2, DSTYK, LIMK1, ARF1, VCP, SNRPN, KITLG, TCEAL8, KRAS, TXN2, UBAC2, CCDC34, ATN1, CAPN2, ALAD, POMT1, FGFR2, IDUA, PLCB1, LARGE1, CISD2, DENND5A, OPA3, SPG11, ACADM, INPP5E

Column: final_pnc_supptables_bhad142.xlsx-Table_S14-Unnamed_133
Caption: HumanHap550 Genotyping BeadChip v1.1, Illumina HumanHap550 Genotyping BeadChip v3, and the Affymetrix AxiomExpress platform (**Supplementary Table 1**)  Click here for additional data file
Genes (149): TGFBI, MSH2, HSD17B4, INPP5E, GNG5, SASS6, POLR1C, CNTNAP1, FGFR1, NACC1, DNM2, COL1A1, SAMHD1, B3GALNT2, RERE, AGTPBP1, SLC17A6, GMPPB, DHTKD1, ADCY3, ATP1B3, SNAI2, CNRIP1, HAX1, SLC9A6, SET, ATXN10, GABBR2, SMARCA2, CNTNAP2, STRADA, PEX5, NSMCE2, UBR5, SETD2, AGA, KCTD7, TMEM107, GRN, CACNA1A, ALS2, PEG3, CYP2U1, WNT3, CNKSR2, LIPT2, FOXP2, MTR, EMG1, EIF2B5, RNASEH2A, FLI1, ERMARD, CRAT, CCDC141, PHLPP1, LARGE1, FLVCR1, POU2AF1, SYT1, LHX2, PEX3, AIPL1, SEMA4A, NOP56, CWF19L1, WDR73, HYLS1, COL11A2, NSD2, RAB3GAP2, ST3GAL3, STS, ARFGEF2, OSTM1, ARSG, SDHB, POLG, TBX6, TBP, CENPW, LRCH2, TMEM231, WFS1, THSD7A, XK, NUBPL, COL3A1, AGRN, DLX2, APOE, MLH1, AKT1, CD63, FAF2, H2BC18, TENM2, LCLAT1, ISCA1, EP300, ALDH3A2, TCF4, SLC25A24, AP4M1, USH1C, KCNT1, SDHC, FLRT1, AKT2, ATP1A3, BSCL2, RAB39B, ABCC9, AIP, IQCJ-SCHIP1, GMPPA, ARHGAP44, FAM168B, MLH3, PMP22, SMCHD1, MME, SIX1, ALG14, FKRP, KDM6A, ARHGAP19, NXPH1, TSEN2, SLC19A2, COG5, CKAP2L, CRKL, NPHP1, MTMR12, ATAD3A, SP110, CD81, FGFR3, YPEL1, CADM2, SPG11, TP53RK, SEMA3E, ITM2B, SLC4A10, BBIP1, EPCAM, ACAD9

Column: final_pnc_supptables_bhad142.xlsx-Table_S14-Unnamed_134
Caption: HumanHap550 Genotyping BeadChip v1.1, Illumina HumanHap550 Genotyping BeadChip v3, and the Affymetrix AxiomExpress platform (**Supplementary Table 1**)  Click here for additional data file
Genes (139): LTN1, PUF60, PRNP, NFAM1, NCKAP1, NACC1, APP, POMGNT1, POU3F4, GPSM2, IGF1, XK, FGF12, CAV1, IFT80, ATP13A2, GEMIN4, TCAIM, AGRN, CKS2, COL3A1, ANLN, CC2D2A, KCNJ10, SLC4A4, SORL1, FHL1, DPYD, COL4A1, WFS1, CYFIP2, HCFC1, SLC2A1, TMEM127, KCNT1, OBSL1, TBCE, MRE11, SCO2, CIBAR1, GRIN2B, ATXN10, GOSR2, ZSWIM6, WDR26, PIBF1, ZEB2, DNM1, AP1S2, TOMM40, GNB1, SERF2, SDHC, CUL4B, CACNA1A, GAD1, RPGRIP1L, ARL3, OFD1, ARHGEF10, L1CAM, CD99, SPTLC1, RRM2B, PRKAR1B, TLE4, FXN, APBB2, FGD1, ARV1, ARHGEF39, COX6A1, MAGEL2, GPC6, TWNK, ASAH1, KCNQ3, CEP152, WDR35, TRMT5, SNCA, MED12, CLIP2, RAB3GAP2, COL5A1, TBCD, CP, DLL1, UNC119, RPGRIP1, SLC22A23, DLX5, IDUA, PCDH11X, WDR45B, COG4, TIMM50, FLVCR1, CNTN1, B3GALNT2, ZBTB18, HECW2, CRKL, ALAD, GBA2, PRSS12, GNAS, HSPD1, TMCO1, MRPS34, FOS, PLP1, PHF6, MSH2, DENND5A, PGM2L1, DDHD2, CEP41, ZNF618, MAFB, NFIC, AGA, COL11A2, NELFA, UNC80, SP110, PNPLA8, MAPK1, DYNC1H1, HYCC1, WHRN, LARGE1, VCP, NIPBL, CNKSR2, ABCD1, FLI1, UBE2T, ARMC9

Column: final_pnc_supptables_bhad142.xlsx-Table_S14-Unnamed_135
Caption: HumanHap550 Genotyping BeadChip v1.1, Illumina HumanHap550 Genotyping BeadChip v3, and the Affymetrix AxiomExpress platform (**Supplementary Table 1**)  Click here for additional data file
Genes (143): TSEN34, D2HGDH, OSTM1, SDHD, QKI, LRP8, DEAF1, ANTXR1, HCFC1, ALDH18A1, HIKESHI, AIP, L1CAM, TWNK, LAMP2, TBX6, PYCR2, AHCY, ABCD1, SCN1A, NPC2, STK17A, SLC9A6, VPS37A, FANCM, MMACHC, POMT2, FGFR2, TRAF7, MERTK, CNNM4, FA2H, SLC1A3, FLCN, SELENON, ADSS1, UQCC2, SIPA1L2, CYFIP2, RTN4IP1, GAS2L3, ARSA, GABRA1, TNXB, PGAP1, CAPN1, COL4A1, SCO1, TK2, CTTN, FBXO7, SCN2A, FGFR3, OPHN1, MARCKS, MME, CHD7, PIEZO2, POLG, SKI, CHEK1, MCHR1, CISD2, HECW2, ALDOA, PJA2, CBS, TREM2, MOB3B, GRIN2D, VARS1, RARS2, ANXA11, ZSWIM6, SDHA, DONSON, AP4B1, MBD5, NDUFB11, SOX5, SIN3A, GBA2, CDK14, MSH2, COL5A2, TBL2, ATG5, DLX6, SLC4A7, PUF60, PLA2G6, ARL6IP1, IKBKG, GNA11, TMX2, IDH1, TBCE, CNTNAP1, PIGL, CAMTA1, ARMC9, HNRNPA2B1, APP, NOL3, INPP5E, DNM1, CEP290, FLII, WDR48, ATP2A2, AP1S2, ANP32B, TP53RK, VCP, ALDH6A1, ARVCF, B3GALNT2, KMT2A, KRAS, HTT, SLC30A10, PRNP, DMD, TMEM14A, CHP1, NRP1, CNTRL, HADHA, POMGNT1, ALAD, GNPTAB, MID1, AP5B1, CUX2, MACF1, ADNP, GPR62, ASCC1, CNTNAP2, ARHGEF11, DOCK6, PIGW, FTO

Column: final_pnc_supptables_bhad142.xlsx-Table_S14-Unnamed_136
Caption: HumanHap550 Genotyping BeadChip v1.1, Illumina HumanHap550 Genotyping BeadChip v3, and the Affymetrix AxiomExpress platform (**Supplementary Table 1**)  Click here for additional data file
Genes (142): TXN2, SPRED1, SLC9A6, ATL1, TMEM231, MAGEL2, KCNT1, MED19, TMSB4X, MRPS34, IFT80, KIF5A, FANCM, MTRR, GPSM2, MYCBP2, IL23R, CCR1, ABCC6, SATB2, NEDD4L, SCO2, NUBPL, RNASEH2A, PALMD, B9D1, DDR2, PNMA8A, ASAH1, SOX6, SLC52A2, GDI2, OPA3, FA2H, LUC7L, SPAST, PEX3, DNMT1, CSMD2, TFAP2A, MME, SMARCD3, CCDC141, KCNQ2, SLC39A4, SCN1A, NDUFB11, CKAP2, SPG11, TMEM163, SDHA, FGF8, ATP6AP2, D2HGDH, SMARCE1, BAZ1B, GABRA1, ZFR, IRF2BPL, GLUL, GAD1, COX15, SMARCA2, IDH2, ATP13A2, JMJD1C, HSP90B1, POLG, POMT2, SYT2, SLC30A10, TRAPPC9, ELP4, ALDH3A2, CLP1, PGAP1, ALG13, ARHGEF12, FH, ALDH7A1, POMT1, ASCL1, NAXE, CEP290, NAA38, FAR1, PREPL, MED17, NUP88, SLC25A17, POLG2, SIN3A, ARSB, SLC1A2, KCNQ3, CLDND1, FGF14, ANP32E, STK17B, NECAP1, MRE11, ABCD1, GTF2I, PIGS, ATF6, TRAPPC11, FLRT3, SUMF1, LARP7, TP53RK, RTTN, GPT2, BAG3, RNASEH2C, SLC25A4, COMMD2, FLI1, CHD7, EP300, SELENOH, MAPK10, FGFR1, FMR1, TBP, DOCK6, UFC1, FLNA, RET, OCRL, AP3B1, SDHB, SRD5A3, CPT1A, DNAJC13, LAMA2, IFT74, CC2D2A, SLC25A24, SZT2, TMEM240, COX6A1, COA8

Column: final_pnc_supptables_bhad142.xlsx-Table_S14-Unnamed_137
Caption: HumanHap550 Genotyping BeadChip v1.1, Illumina HumanHap550 Genotyping BeadChip v3, and the Affymetrix AxiomExpress platform (**Supplementary Table 1**)  Click here for additional data file
Genes (136): FOXG1, FOXN4, DEAF1, BAG3, ALDH18A1, RERE, CNN3, MARCKS, SLC30A9, HDAC9, CHMP2B, TAGLN2, MAD1L1, NPHP1, PMS1, IFT80, AKT3, MEA1, GRIA3, MPDU1, FGF14, HACE1, EHMT1, FARSB, TMEM168, CKAP2L, SYT1, FGFR1, PYCR2, PEX19, SHANK3, SDHB, COX7B, IL17RD, PDXDC1, ALDOB, OPA3, PPP3CA, GABBR2, MTHFR, PGAP1, NFYA, SPTLC1, KIF3C, AMPD2, ST3GAL3, MVK, ARX, WNT3, KCNT1, SLC1A2, GTF2E2, DPYD, RPGRIP1, SEC23B, TNNT1, FGFR2, FTO, SNCAIP, PHACTR1, EPM2A, AGTPBP1, ARL17A, ANXA11, TUBB, GMPPB, GAS2L3, AIP, TRAK1, BICD2, ARHGAP11A, NIPA1, SPTAN1, CEP290, ALDH16A1, GNAQ, ALS2, FH, MSH2, ALG13, BRPF1, ASPM, SLC2A1, MEIS2, ALDH3A2, CUX2, ST13, EDA, AP3B1, ZFYVE26, CHCHD2, TOP3A, CSNK2A1, CARS2, POU2F2, ANKH, RNPC3, BUB3, FKRP, CNTNAP1, NPC1, RMND1, DLX2, AFF2, PRICKLE1, FXN, TBP, CREBBP, TRAPPC11, SPECC1L, MTPAP, COG2, POMGNT1, OFD1, STS, POMT1, GLO1, TEX15, ZNF638, KMT2A, OCRL, ID4, MOCS1, RNASEH2A, PHLDA1, RARS2, CAPN3, AGT, PRRT2, SMARCA4, NDUFAF3, CACNA1G, PLA2G6, FAS, COMMD3, NONO

Column: final_pnc_supptables_bhad142.xlsx-Table_S14-Unnamed_138
Caption: HumanHap550 Genotyping BeadChip v1.1, Illumina HumanHap550 Genotyping BeadChip v3, and the Affymetrix AxiomExpress platform (**Supplementary Table 1**)  Click here for additional data file
Genes (142): BICD2, VHL, HYLS1, B4GAT1, COL4A1, APC, GBA2, RBM28, PIBF1, NARS2, TRMT5, BOLA3, PMP22, TOX, AIP, PPP2R1B, SPG11, AGT, MMP1, ALDH5A1, CHD7, DNM1, CPE, ASXL1, ZSWIM6, FAS, LTBP4, GLOD4, PLA2G6, NISCH, DYNC1H1, IL23R, CTC1, MSTO1, BRAT1, YWHAE, PEX16, BIN1, COG2, CKB, TP53, SYN1, NAA15, ASCL1, VLDLR, DOCK6, HADHB, EEF1A2, OTUD6B, PODXL, FGF12, HAX1, SLC30A9, USH2A, MAGEL2, PPP2R2C, NDUFAF6, KCTD7, FGFR3, FOXG1, KIF1C, TRAK1, HERPUD2, TBC1D1, PUM3, RERE, KAT2B, SCN8A, ANK3, PFN2, NACC1, UFC1, KCNQ3, DHFR, ATXN10, PHACTR1, SORBS1, ROGDI, PPOX, DOLK, PRX, SPTBN2, RNASEH2C, PREPL, DLX5, ANO10, VCP, RNF213, MGAT5B, ATP1A1, ARSL, AGPAT2, PEX3, TOE1, SEMA5A, SPECC1L, SLC9A6, XPNPEP3, TOMM40, LAMB2, GPX4, LYRM7, ARL17B, RORA, MEX3A, B3GALNT2, STS, CREB3L2, SDHB, HSD17B4, RANBP2, SMARCE1, MTHFS, SDHD, PLP1, APP, CCDC141, EYS, OPA1, SPTLC1, SMARCB1, HIPK2, NPC2, CDH22, KCNAB2, ANXA5, NTN1, DPH1, KATNIP, FSTL1, GOLIM4, PDE8B, TMEM138, FRAS1, COG4, ORC3, CNTNAP1, YWHAG, POMT1, AMPD2, SLC35A1, IER3IP1

Column: final_pnc_supptables_bhad142.xlsx-Table_S14-Unnamed_139
Caption: HumanHap550 Genotyping BeadChip v1.1, Illumina HumanHap550 Genotyping BeadChip v3, and the Affymetrix AxiomExpress platform (**Supplementary Table 1**)  Click here for additional data file
Genes (129): UBQLN2, ARSG, WFS1, TCAP, AMT, GPT2, SLC2A1, DEAF1, FAN1, PREX1, ALDH6A1, GBA2, ABCD1, GMPPB, CPOX, MTTP, ASPM, AMPD2, MYO10, SAMHD1, CC2D2A, KCNT1, ARCN1, NPAP1, FRS2, PMS2, CEP290, APC, SLC1A2, PEX3, KRT8, UBE2T, BSCL2, SELENOI, ALDH3A2, LARGE1, GMPS, LDLRAD3, SMG9, MMP2, PREPL, PAK3, FGFR1, SORBS2, SEMA4A, CARD8, AFF2, GRIN1, HNRNPA1, PRSS12, SRGAP1, SMIM26, CPEB4, NOP10, COL5A1, HUWE1, YWHAG, RAP1A, ITM2B, POMK, JRK, KCNAB2, KCTD7, MYCN, RHOT1, MOCS2, RAI1, ATAD2, PIBF1, PLP1, GNAO1, LIPT2, RFXANK, SCN3A, SPG11, CDK10, DNM1L, KATNIP, CRIM1, RNASEH2C, PLS3, AKT1, DNAJB7, CACNA1A, ATL3, THRB, CNKSR2, IKBKG, OSGEP, AIP, TSPAN18, MOCS1, POMT1, COMT, GLT8D1, TGIF1, TRIM2, PPARG, TRAK1, SLC25A19, ZFYVE26, GNAL, ARL6IP5, WHRN, HSD17B4, FOXG1, RDH12, FLI1, SDHA, GOT1, GMNN, GRIK5, NRSN1, SLC33A1, DLX6, MCPH1, ARX, INPP5E, ARL3, NOTCH3, SDHD, PRKRA, ALG2, CFI, BAG3, FXN, SLC9A6, ATP1A3, CKS1B

Column: final_pnc_supptables_bhad142.xlsx-Table_S14-Unnamed_140
Caption: HumanHap550 Genotyping BeadChip v1.1, Illumina HumanHap550 Genotyping BeadChip v3, and the Affymetrix AxiomExpress platform (**Supplementary Table 1**)  Click here for additional data file
Genes (136): PHIP, COG5, AHCY, AR, TAF13, DCPS, CUL3, BRAT1, ATAD2, KDM6A, RBP1, APP, GIGYF2, YWHAG, AURKA, MPZ, CEP126, FGF12, CACNA1G, AMT, CTSD, DGCR8, SLC1A2, CNKSR2, NUP107, ARVCF, FGFR1, SLC2A1, TWNK, SCN3A, ADSS1, SSBP3, DYRK1A, WDR45B, KRAS, MOCS2, PUF60, CPNE5, KIF1C, NOP56, TP53RK, CNTNAP1, CRKL, NSD1, MTFMT, COL5A2, LCA5, SLC6A8, FOXG1, KLC2, HARS1, RBX1, FHL1, BEST1, DKK1, SLC7A14, TMEM106B, XRCC1, JRK, VCP, HIKESHI, CD63, SOX11, MEIS1, SASS6, ZNF682, MME, PEX26, DHTKD1, POMT1, PIGL, ARL8B, PXDC1, CACNA1A, IKBKG, HYLS1, NOTCH3, FBLN5, BAZ1B, HMGN3, RET, CTSL, PRSS12, PRKAA2, PMS2, UBR1, TMCO1, LGALS1, FXN, SEC24C, GLS, CACNA1H, RSL1D1, RAP1B, GYS1, GTF2F2, VLDLR, DOLK, TMX1, SDHC, PRRT2, TSPAN3, PYCR2, ATXN10, GORAB, SDHA, DYNC2I1, FOXC1, PDHX, MSTO1, FGFR3, STX11, MLLT3, MPLKIP, KCNT1, FUS, DNAJB6, TTI2, FMR1, TUBB, SLIT1, ALG2, SAMHD1, NAA15, HCN1, FGFR2, PIBF1, CKS2, EAPP, FAN1, CPOX, FAS, VARS1, XRCC2, MYT1, TMEM107

Column: final_pnc_supptables_bhad142.xlsx-Table_S14-Unnamed_141
Caption: HumanHap550 Genotyping BeadChip v1.1, Illumina HumanHap550 Genotyping BeadChip v3, and the Affymetrix AxiomExpress platform (**Supplementary Table 1**)  Click here for additional data file
Genes (133): HSPA9, SLC25A20, MOCS2, MSH2, ATP1B3, FA2H, TCF12, NCS1, SLC25A24, KCNAB2, FUZ, TGFB1, KCNQ1, UFC1, PRX, NOP10, PLEKHG2, ARX, HNRNPUL1, HSPE1-MOB4, EXOSC9, MTHFR, CACNA1B, CHCHD7, NIPBL, ARV1, IKBKG, ABCC6, DACH1, ATP1A2, ADAMTS3, ATP2B3, RTTN, B3GLCT, KIF5A, XRCC4, SSX2IP, KCTD17, FXN, SPATS2, AP1S2, TAF2, OPA3, LRRN1, GMPPB, FAR1, AURKB, FGFR2, MID1, MTFMT, TOMM40, NR3C1, SH2B1, MRE11, FOXRED1, ALDH1A3, GNAO1, SF3A1, CCN1, NRAS, APP, ARMCX1, PARN, TTC9, SLC1A3, CDK10, FGF12, SYT11, PRKAR2B, VCP, FLNA, ATXN3, TARS2, APOE, MOCS1, ARVCF, GORAB, TRMT5, SCN3A, YY1AP1, PRRX1, ALDH5A1, ADAM22, TOE1, HSP90B1, CEP290, AP3B1, SLC30A10, SMOC1, RND3, WDR62, MPC1, SERP1, MTM1, SLC6A9, SCARB2, POMGNT1, RNF213, DNMT1, RARS2, CTNNA1, ALG13, SDHD, ARMC9, KCNT1, LEP, COX7B, KATNIP, TGFBR2, SDCBP, GTF2H5, GAD1, ITM2B, POMK, CRX, GNAS, GUCA1A, SCO2, WEE1, CRK, SDHB, TMEM127, HNRNPA1L2, TWNK, CHST3, NTRK2, SLC7A7, UBE4B, MED12, ATP6V1A, TMCO1, RET, DHX30

Column: final_pnc_supptables_bhad142.xlsx-Table_S14-Unnamed_142
Caption: HumanHap550 Genotyping BeadChip v1.1, Illumina HumanHap550 Genotyping BeadChip v3, and the Affymetrix AxiomExpress platform (**Supplementary Table 1**)  Click here for additional data file
Genes (137): MARS2, FANCM, SPIRE1, CRYM, TBK1, PRRT2, NEUROD1, GMPPB, GRID2, TCF4, HOOK3, SMG9, ARG1, CRYAB, EDNRB, AMT, KCNAB2, GAS2L3, GJC2, TAF1, MBOAT7, ARMC1, COLGALT1, ALDH3A2, PRX, MAN1B1, IKBKG, EIF2AK3, RSRC1, COL7A1, TMEM278, SLC9A6, CHD7, LAMA2, ITIH4, CIB2, SLC1A3, SEMA4A, LEPR, EP300, RAC1, FMR1, MOCS2, XK, SH3BGRL2, TP53RK, MID2, DEAF1, SMC3, PORCN, CDC40, MAD2L2, CMC2, PRNP, ATN1, PNKD, IFT122, SNX10, VCP, KMT2A, CNTNAP1, PMM2, SLC6A1, PRKCB, XIAP, SUFU, MYL6, CHMP2B, ZIC2, SMAD4, ARX, MOCS1, ZNF365, NR3C1, FGF12, TIMM13, AP4M1, TP53INP1, APP, TARDBP, KCNT1, WDR48, EPM2A, MSH6, EPG5, HACE1, CKS2, CDT1, MORC2, CC2D2A, MID1, POMK, GUCA1B, HUWE1, ADAM22, ALG2, RUNX2, POLG, NDUFB3, UBA3, AGTPBP1, SLC2A1, BARD1, DYNC2I1, PSAT1, ABCD1, ARPP21, FGFR1, PRKAG2, PMS2, GNPAT, GBA2, NTNG1, AP3D1, CCDC22, EIF2B4, DOCK6, RBM8A, STRBP, PMP2, CDK13, GNAQ, DIAPH2, SLC25A15, ALDH7A1, POMGNT1, VPS37A, DBF4, ATP1A3, MYH3, SLC2A3, ATXN10, FGFR3, NRXN3, COL1A1, TMEM138, FLVCR1

Column: final_pnc_supptables_bhad142.xlsx-Table_S14-Unnamed_143
Caption: HumanHap550 Genotyping BeadChip v1.1, Illumina HumanHap550 Genotyping BeadChip v3, and the Affymetrix AxiomExpress platform (**Supplementary Table 1**)  Click here for additional data file
Genes (135): MRE11, RFC2, TMEM107, FGFR3, BAZ1B, PHGDH, MORC2, HNRNPA1L2, FKRP, EXOSC8, ALDOB, ALS2, DDHD2, ADSS1, HSPA4, CBX3, GTF2IRD1, PRPS1, OPA3, FGFR1, PMPCB, GNAS, ALX3, DENND5A, SPTBN4, PUS7, HACE1, LIMS2, PRP4K, EVC2, IFT88, GAN, SPG11, VRK1, DCLRE1C, MED12, PEX3, PRRT2, FXN, FOXG1, PLP1, POMGNT1, NUS1, B3GALT6, CSRNP3, PRX, NDUFAF3, UQCRQ, STT3B, UBE2H, NCAPD3, SEMA3E, SETD5, HTT, ASNS, ARX, GNE, MSTO1, COL3A1, TRMT5, TWNK, MVK, ELN, NSMCE2, HLA-DQB1, TBCD, DOCK1, FMR1, GMPPA, PLCE1, VSNL1, TSEN54, ATP6V1B2, ERLIN1, FLNA, SDHD, ZEB1, ROGDI, POMK, NTNG1, DOCK6, TXN2, COG4, MAGEL2, HIGD1A, TFAP2A, WDR45, NUBPL, AP1S2, RARS1, PRNP, SKI, POLR1C, ARV1, MPDU1, NEUROD2, SRGAP3, HERC2, SMARCC2, GNAO1, DONSON, PPOX, TSFM, CENPC, SETD2, SCN9A, MST1, ARCN1, MLXIPL, OPA1, TDP2, GMPPB, FGFR2, BIRC5, PRKRA, VPS37A, NIPA1, COL13A1, TRAPPC1, ZSWIM6, MIPEP, SLC52A2, ATL1, FAR1, MOG, ITGB3BP, ASAH1, BTBD1, PDE8B, LAMB2, CLIC1, EXOSC9, APC, FH, CPS1

Column: final_pnc_supptables_bhad142.xlsx-Table_S14-Unnamed_144
Caption: HumanHap550 Genotyping BeadChip v1.1, Illumina HumanHap550 Genotyping BeadChip v3, and the Affymetrix AxiomExpress platform (**Supplementary Table 1**)  Click here for additional data file
Genes (130): ATP6V1E1, PSMD10, PHACTR1, COL13A1, LIPT1, SLC52A2, TUBB, MLX, ZFHX4, KLF12, KIF22, SLC39A14, UBL3, TMEM106B, EIF2B3, DDX39A, KIAA1958, PIGV, CCDC22, ARL13B, SERAC1, SSTR2, FOXRED1, POMK, MSH2, CEP57, ALDH3A2, ST6GAL1, VLDLR, NME1, TWNK, MTFMT, OPA3, ARFGEF2, ALDH5A1, SSR4, ZNF711, TMEM240, SHPRH, GMPPB, PRNP, FH, UBQLN2, FAN1, IDS, DGCR8, CUL4B, PCNP, PORCN, PEX16, GAS2L3, CNTNAP1, RFC2, RNASET2, NFASC, ASB8, GBA2, AKT3, ZBTB18, NDUFAF5, IFT80, ALG2, POMGNT1, NUBPL, WDR48, FGFR2, AFF2, GTF2IRD1, SPG11, POMT1, ZFPM2, MTO1, RBMXL1, ELN, APLP1, CYP20A1, ARX, ARF1, ANKRD44, PDGFD, ZDHHC9, NDUFAF6, TBCD, MAD2L2, CYFIP2, OCRL, SLC9A6, ARCN1, ARV1, LIMK1, USH2A, ALPL, DOLK, NACC1, BLM, BRCA2, JKAMP, DPY19L4, SLC2A1, PLEKHG4, STIL, TGFBR3, CLIP2, ARMC9, LIG4, SMARCC2, NOTCH1, MOCS2, SELENOI, PRPF4, INPP5E, SEC23B, SYT1, ASL, DIAPH3, TRAPPC11, EXOSC2, SLC22A5, CTNND2, TSEN15, RAD21, TBCE, RPGRIP1L, STX6, DLL1, TCTN1, MIPEP, PHLPP1, ALDOA, DNAJC13
